Gene lists read by software from the paper's tables and supplementary files (Rummagene). Names were converted to human gene symbols, whatever the organism studied; row order is not kept.

Genes (121): ACADS, AKAP12, ALDH1A3, ANXA2, ARHGEF4, ASXL1, BMP4, BNIP3, CA9, CDH2, CDK5R1, CHFR, CLDN4, CNR1, CSNK2B, CTBP1, CXCL1, CXCL2, CYP1B1, DAPK3, DAXX, DUSP5, DUSP6, EFEMP1, EGFR, ENC1, EPHA4, EPHB3, EPHB4, EPHB6, ETS1, F11R, FABP5, FSCN1, FZD10, GATA4, GATA5, GLI3, GNAS, GPT2, GRK3, HHIP, HK2, HOXA3, HOXA5, HPGD, IGF2, IGFBP3, ITGB1, ITGB4, ITPKB, KCNA1, KIAA1217, KLF6, KRT7, LAMP1, LDB1, LPXN, MACROH2A1, MAL2, MFN2, MMP9, NFKBIA, NKX2-3, NOTCH1, NR2F2, NRCAM, NRG1, NRN1, ODC1, PARD6B, PDE4B, PDE6B, PDGFA, PDGFB, PDK1, PHF1, PITX2, PKD1, PODXL2, PRKAR1B, PRKCB, PRPF8, RALBP1, RBL2, RBM38, RORA, RPTOR, RUNX3, SFN, SFRP1, SFRP2, SFRP5, SIGIRR, SIM2, SLC25A3, SLC40A1, SLC7A5, SMAD6, SMAD7, SOCS3, SOX17, SOX2, SOX5, SQSTM1, STK38L, TBX5, TBXT, TFAP2A, TGIF1, TIAM1, TIMP2, TP73, TSC2, TSLP, ULK1, VCAN, VEGFC, WSB1, WWTR1, ZEB2
Column: oncotarget-08-12820-s008.xlsx-Comparison_TCGA_N1xCRC_GEO-TCGA_genes_in_common_with_N1xCRC_DM_network_genes_122
Caption: 122/125 network DM nodes and all 10/10 DMH were validated in the TCGA results (**Supplementary File 7**)

Genes (73): ATR, BAK1, BAX, BCL2, BCL2L1, BIRC5, BRAF, BRCA1, CASP3, CASP9, CCNA2, CCNB1, CCNK, CDC25C, CDK1, CDK12, CDK2, CDK4, CDKN1A, CHEK1, CPSF1, CXXC1, DDIT3, DDX5, EP300, FGFBP1, FGFR4, GADD45A, GMNN, HDAC2, HDAC3, HIPK2, HMGCS1, ITGA2, KAT6A, KRAS, LBR, LONP1, MAP2K1, MAP2K2, MAT2B, MBNL2, MDM2, NME1, NPAT, NUCLEOLIN, OGA, PCLAF, PDCD6IP, PDK1, PHF1, PLK1, PML, PRKCE, PROM1, RASSF6, RB1, RNF2, RUNX1, S100A11, SFN, SMAD6, SMARCB1, SPHK2, STMN1, TGFA, TOP2A, TOPBP1, TP53, TP53I3, TPD52L1, TRIM39, XRCC6
Column: oncotarget-08-12820-s004.xlsx-N1xN2-GeneID
Caption: of the tumor lesion, we derived for each comparison the corresponding network (Figure 3, **Supplementary File 3**)

Genes (7): CDK12, CPSF1, FGFR4, PHF1, S100A11, SMAD6, TRIM39
Column: oncotarget-08-12820-s004.xlsx-N1xN2-This_is_a_DM_gene
Caption: of the tumor lesion, we derived for each comparison the corresponding network (Figure 3, **Supplementary File 3**)

Genes (251): A4GALT, ADAP1, AKAP12, ALDH1A3, ALPI, APC, ARHGEF4, ARNT, ATG5, AXIN1, AXIN2, BAX, BCL11A, BCL3, BCL6, BIRC5, BMF, BMP4, BNIP3, BRCA1, BRCA2, BTRC, BUB1B, CAD, CASP3, CAV1, CBX1, CBX5, CCL2, CCND1, CCND2, CCT4, CD14, CD24, CD44, CDC25C, CDH1, CDH2, CDK1, CDK2, CDKN1A, CDKN1C, CDKN2C, CDX2, CHEK1, CHEK2, CLDN1, CLDN2, CLDN7, CLU, CTNNB1, CTNNBIP1, CXCL2, CXCL8, CXCR4, CYCS, CYP1B1, DDIT3, DDX17, DDX5, DIABLO, DICER1, DNMT1, DUSP5, DYNLRB1, EED, EFNB1, EHMT2, EIF2B1, EP300, EPCAM, EPHB6, ERBB2, ERBB3, FABP5, FANCD2, FGF18, FLT1, FN1, FOS, FOXQ1, FURIN, FUT3, FZD10, GATA4, GATA5, GLI2, GLI3, GPT2, GRK3, HBEGF, HDAC2, HDAC3, HDGFL3, HIF1A, HIPK2, HOXB6, HSPA9, HSPD1, HTRA2, ID1, IDH1, IDH2, IDH3A, IGF2, IGFBP3, IGFBP5, IL1B, IL6, ILF3, IMMT, ING5, IPO7, IRF5, ITGA2, ITGA9, ITGB1, ITGB4, JUN, KCNA1, KDM1A, KIAA1217, KLF5, KLF6, KPNA1, KRAS, KRT18, KRT19, KRT7, KRT8, LASP1, LEF1, LGALS3, LONP1, LYZ, MACROH2A1, MAD2L2, MAP2K1, MAP2K2, MAPRE1, MCAM, MDM2, MEFV, MFAP1, MLH1, MMP2, MMP9, MST1R, MYC, MYT1, NCOR2, NEDD9, NEK2, NKX2-3, NME1, NOXO1, NR3C1, NRG1, OGA, P4HB, PARD6B, PCGF3, PDE6B, PDK1, PECR, PITX2, PLAU, PLCB1, PLD1, PLK2, PPFIBP2, PPM1A, PPP1CC, PRKAR1B, PRKCA, PRKCB, PRKCD, PRKCE, PRKCZ, PSMB8, PTEN, PTK6, PTPN6, RAC1, RAD18, RAD50, RASSF6, RB1, RCHY1, RELA, RFC4, RFTN1, RHOA, RNF146, RORA, RPL11, RPTOR, RUNX1, S100A4, SERTAD4, SFN, SFRP1, SFRP2, SGK1, SIGIRR, SIM2, SMAD2, SMARCA4, SMYD3, SNAI1, SNRK, SOCS3, SOX17, SOX5, SOX9, SRC, STK11, SUZ12, TBX5, TBXT, TERT, TFAP2A, TGFB1, TGM2, THBS1, THRA, TIMP2, TK1, TNF, TNFRSF10B, TNFRSF25, TNFSF10, TNKS, TOPBP1, TP53, TP73, TSC2, TSLP, TSPAN4, TUBA4A, UPF2, VASP, VCAN, VDAC2, VEGFC, VHL, VIM, WSB1, WWOX, XIAP, XRCC6
Column: oncotarget-08-12820-s004.xlsx-N1xADE-GeneID
Caption: of the tumor lesion, we derived for each comparison the corresponding network (Figure 3, **Supplementary File 3**)

Genes (120): A4GALT, ADAP1, AKAP12, ALDH1A3, ALPI, APC, ARHGEF4, ARNT, ATG5, AXIN2, BAX, BCL11A, BCL3, BCL6, BMF, BNIP3, CAD, CCT4, CD14, CDH2, CDKN2C, CLDN7, CTNNBIP1, CXCL2, CYP1B1, DUSP5, DYNLRB1, EHMT2, EIF2B1, EPHB6, ERBB2, FABP5, FLT1, FURIN, FUT3, FZD10, GATA4, GATA5, GLI2, GLI3, GPT2, GRK3, HDAC3, HDGFL3, HOXB6, IGF2, IGFBP3, IMMT, ING5, IPO7, IRF5, KCNA1, KIAA1217, KPNA1, KRT18, KRT7, MACROH2A1, MAD2L2, MCAM, MEFV, MFAP1, MMP9, MST1R, MYT1, NCOR2, NEK2, NKX2-3, NOXO1, NR3C1, NRG1, P4HB, PARD6B, PCGF3, PDE6B, PDK1, PECR, PLCB1, PPFIBP2, PPM1A, PPP1CC, PRKAR1B, PRKCA, PRKCB, PRKCZ, PSMB8, PTK6, PTPN6, RAD18, RB1, RELA, RFC4, RFTN1, RORA, RPTOR, SERTAD4, SFRP1, SFRP2, SIGIRR, SIM2, SMAD2, SMYD3, SOCS3, SOX17, SOX5, TBX5, TBXT, TFAP2A, THRA, TIMP2, TK1, TNFRSF25, TP73, TSC2, TSPAN4, TUBA4A, UPF2, VCAN, VEGFC, VHL, WSB1
Column: oncotarget-08-12820-s004.xlsx-N1xADE-This_is_a_DM_gene
Caption: of the tumor lesion, we derived for each comparison the corresponding network (Figure 3, **Supplementary File 3**)

Genes (71): A4GALT, ADAP1, ALPI, APC, ARNT, ATG5, AXIN2, BAX, BCL11A, BCL3, BCL6, BMF, CAD, CCT4, CD14, CDKN2C, CLDN7, CTNNBIP1, DYNLRB1, EHMT2, EIF2B1, ERBB2, FLT1, FURIN, FUT3, GLI2, HDAC3, HDGFL3, HOXB6, IMMT, ING5, IRF5, KPNA1, KRT18, MAD2L2, MCAM, MEFV, MFAP1, MST1R, MYT1, NCOR2, NEK2, NOXO1, NR3C1, P4HB, PCGF3, PECR, PLCB1, PPFIBP2, PPM1A, PPP1CC, PRKCA, PRKCZ, PSMB8, PTK6, PTPN6, RAD18, RB1, RELA, RFC4, RFTN1, SERTAD4, SMAD2, SMYD3, THRA, TK1, TNFRSF25, TSPAN4, TUBA4A, UPF2, VHL
Column: oncotarget-08-12820-s004.xlsx-N1xADE-This_is_an_exclusive_N1xADE_gene
Caption: of the tumor lesion, we derived for each comparison the corresponding network (Figure 3, **Supplementary File 3**)

Genes (267): A4GALT, ACADS, ACTN4, AKAP12, ALDH1A3, ANXA2, APC, APOB, ARHGEF4, ASXL1, ATM, AXIN1, AXIN2, BAG6, BAX, BCL2, BIRC5, BMP4, BNIP2, BNIP3, BRCA2, CA9, CASP3, CAV1, CBX1, CBX3, CBX5, CCL2, CCND1, CCND2, CD24, CDH1, CDH17, CDH2, CDK2, CDK5R1, CDKN1A, CDKN1C, CDKN2C, CDX2, CHEK2, CHFR, CLDN1, CLDN4, CNR1, CSNK2A1, CSNK2B, CTBP1, CTNNB1, CTNND1, CXCL1, CXCL2, CXCL8, CXCR4, CYP1B1, DAPK3, DAXX, DDX17, DICER1, DNMT1, DUSP5, DUSP6, EFEMP1, EFNB1, EGFR, EHMT2, ENC1, EP300, EPHA4, EPHB3, EPHB4, EPHB6, ETS1, EZH2, F11R, FABP5, FASN, FBXW7, FN1, FOXQ1, FSCN1, FZD10, G6PD, GADD45A, GATA4, GATA5, GBF1, GLI2, GLI3, GNAS, GPER1, GPT2, GRK3, GSK3B, HDAC1, HDAC2, HDAC8, HENMT1, HHIP, HIF1A, HIPK2, HK2, HOXA3, HOXA5, HPGD, HSF2, HSPA9, HSPD1, ICAM1, ID1, IDH1, IDH2, IDH3A, IGF2, IGFBP3, IGFBP5, IKBKB, IL1B, IL6, ILF3, IPO7, ITGB1, ITGB4, ITPKB, JUP, KCNA1, KDM1A, KIAA1217, KLF4, KLF6, KRAS, KRT18, KRT7, LAMP1, LASP1, LDB1, LGALS3, LIN9, LONP1, LPXN, MACROH2A1, MAGI1, MAL2, MAP2K1, MAPK14, MAPRE1, MCAM, MDM2, MFN2, MLH1, MMP2, MMP9, MTOR, MUC2, MYC, MYD88, NAPA, NBN, NDRG1, NEDD9, NFKB1, NFKB2, NFKBIA, NKX2-3, NME1, NOTCH1, NR2F2, NRCAM, NRG1, NRN1, NUCLEOLIN, ODC1, OGA, PARD6B, PDE4B, PDE6B, PDGFA, PDGFB, PDK1, PHF1, PIGC, PITX2, PKD1, PKM, PLAU, PODXL2, PPARG, PRKAR1B, PRKCB, PRKCD, PRKCE, PRPF8, PSMD10, PTEN, PTGES, PTP4A3, PXN, RAC1, RALB, RALBP1, RBL2, RBM38, RELA, RFFL, RHOA, RICTOR, RORA, RPL11, RPTOR, RUNX3, RXRG, S100A4, SERPINE1, SFN, SFRP1, SFRP2, SFRP5, SGK1, SIGIRR, SIM2, SLC25A3, SLC40A1, SLC7A5, SMAD6, SMAD7, SMARCA4, SNAI1, SNAI2, SOCS3, SOD2, SOX17, SOX2, SOX5, SP1, SPARC, SQSTM1, SRC, SRSF1, STK38L, SUZ12, TBX5, TBXT, TCF4, TCF7L2, TFAP2A, TGIF1, THBS1, TIAM1, TIMP2, TNF, TNFRSF10B, TOPBP1, TP53, TP73, TSC2, TSLP, ULK1, UNG, VCAN, VEGFC, WSB1, WWTR1, XRCC5, XRCC6, YAP1, ZEB1, ZEB2
Column: oncotarget-08-12820-s004.xlsx-N1xCRC-GeneID
Caption: of the tumor lesion, we derived for each comparison the corresponding network (Figure 3, **Supplementary File 3**)

Genes (124): ACADS, AKAP12, ALDH1A3, ANXA2, ARHGEF4, ASXL1, BMP4, BNIP3, CA9, CDH2, CDK5R1, CHFR, CLDN4, CNR1, CSNK2B, CTBP1, CXCL1, CXCL2, CYP1B1, DAPK3, DAXX, DUSP5, DUSP6, EFEMP1, EGFR, ENC1, EPHA4, EPHB3, EPHB4, EPHB6, ETS1, F11R, FABP5, FSCN1, FZD10, GATA4, GATA5, GLI3, GNAS, GPT2, GRK3, HHIP, HK2, HOXA3, HOXA5, HPGD, IGF2, IGFBP3, IPO7, ITGB1, ITGB4, ITPKB, KCNA1, KIAA1217, KLF6, KRT7, LAMP1, LDB1, LPXN, MACROH2A1, MAL2, MFN2, MMP9, NFKBIA, NKX2-3, NOTCH1, NR2F2, NRCAM, NRG1, NRN1, ODC1, PARD6B, PDE4B, PDE6B, PDGFA, PDGFB, PDK1, PHF1, PIGC, PITX2, PKD1, PODXL2, PRKAR1B, PRKCB, PRPF8, RALBP1, RBL2, RBM38, RFFL, RORA, RPTOR, RUNX3, SFN, SFRP1, SFRP2, SFRP5, SIGIRR, SIM2, SLC25A3, SLC40A1, SLC7A5, SMAD6, SMAD7, SOCS3, SOX17, SOX2, SOX5, SQSTM1, STK38L, TBX5, TBXT, TFAP2A, TGIF1, TIAM1, TIMP2, TP73, TSC2, TSLP, ULK1, VCAN, VEGFC, WSB1, WWTR1, ZEB2
Column: oncotarget-08-12820-s004.xlsx-N1xCRC-This_is_an_DM_gene
Caption: of the tumor lesion, we derived for each comparison the corresponding network (Figure 3, **Supplementary File 3**)

Genes (71): ACADS, ANXA2, ASXL1, BMP4, CA9, CDK5R1, CHFR, CLDN4, CNR1, CSNK2B, CTBP1, CXCL1, DAPK3, DAXX, DUSP6, EGFR, ENC1, EPHA4, EPHB3, EPHB4, ETS1, F11R, FSCN1, HHIP, HK2, HOXA3, HOXA5, HPGD, ITGB1, ITGB4, ITPKB, KLF6, LAMP1, LDB1, LPXN, MAL2, MFN2, NFKBIA, NOTCH1, NR2F2, NRCAM, NRN1, ODC1, PDE4B, PDGFA, PDGFB, PIGC, PITX2, PKD1, PODXL2, PRPF8, RALBP1, RBL2, RBM38, RFFL, RUNX3, SFN, SFRP5, SLC25A3, SLC40A1, SLC7A5, SMAD7, SOX2, SQSTM1, STK38L, TGIF1, TIAM1, TSLP, ULK1, WWTR1, ZEB2
Column: oncotarget-08-12820-s004.xlsx-N1xCRC-This_is_a_exclusive_N1xCRC_gene
Caption: of the tumor lesion, we derived for each comparison the corresponding network (Figure 3, **Supplementary File 3**)

Genes (8): AXIN2, BAX, KRT18, MACROH2A1, RB1, RELA, SMAD2, TP73
Column: oncotarget-08-12820.nxml--N1xADE
Caption: of the better known of such hubs on the basis of available literature (Table **2**)  The table shows the DMH in the N1xADE and N1xCRC networks ranked by increasing degreeIGFBP3, !SOX2SMAD7IGF2ETS1NOTCH1MMP9TP73NFKBIAEGFR

Genes (9): EGFR, ETS1, IGF2, MMP9, NFKBIA, NOTCH1, SMAD7, SOX2, TP73
Column: oncotarget-08-12820.nxml--N1xCRC

Genes (45): ARL4D, ART1, B3GALT4, CDK12, CPSF1, CUTA, DLL1, EIF4A1, FGFR4, FTL, GFPT2, HAUS5, HOXC4, HOXC5, HOXC6, JAKMIP3, MATN1, PARP12, PGS1, PHF1, PPP1R14A, PTRH2, RAI1, RBSN, S100A11, SERF2, SH3PXD2B, SLC16A8, SLC9D1, SMAD6, SPOCK2, SYCP1, TBCD, TMEM52, TNXB, TRIM39, TSTD1, TTYH3, TYW1B, USF1, VMP1, WDR46, ZBTB9, ZDHHC20, ZFPM1
Column: oncotarget-08-12820-s003.xlsx-DM_genes_network_analysis-N1xN2; oncotarget-08-12820-s002.xlsx-N1xN2-Gene
Caption: were reconstructed importing the gene lists into Ingenuity Pathway Analysis (IPA, Qiagen v.1-04 [58], (**Supplementary File 2**)

Genes (1970): A4GALT, AARD, AARS2, ABCA3, ABCF1, ABHD15, ABR, ACAN, ACSF3, ACTA1, ACTL6B, ACTL9, ACTR3C, ACTRT2, ADAM33, ADAM8, ADAMTS10, ADAMTS13, ADAMTS16, ADAMTS17, ADAMTS2, ADAMTS20, ADAMTS5, ADAMTS7, ADAMTS8, ADAMTSL3, ADAMTSL4, ADAP1, ADARB2, ADCY1, ADCY8, ADCY9, ADCYAP1, ADCYAP1R1, ADD2, ADGRA1, ADGRA2, ADGRB1, ADGRD1, ADHFE1, ADORA2A, ADRA1A, ADRA2C, ADRB3, ADSS1, AFMID, AGBL4, AGFG1, AGRP, AGTR1, AHCYL1, AHRR, AIRE, AJAP1, AJM1, AK5, AKAP12, AKAP8L, AKR1B1, AKR7A3, ALDH1A3, ALDH3B2, ALDH7A1, ALK, ALOXE3, ALPI, ALPK3, ALPL, ALPP, ALX1, ALX4, AMER2, AMH, AMOTL1, AMPH, AMZ1, ANGEL2, ANGPT2, ANK1, ANKRD11, ANKRD18A, ANKRD24, ANKRD30BL, ANKRD33B, ANKRD34C, ANO7, ANP32B, ANXA3, ANXA4, AP3B2, AP3D1, APBA2, APBB1IP, APBB2, APC, APC2, APCDD1L, APLP1, APOA1, APOA4, APOA5, APRT, AQP10, AQP5, ARC, ARHGAP20, ARHGAP22, ARHGAP27, ARHGEF10, ARHGEF16, ARHGEF25, ARHGEF4, ARID3A, ARK2C, ARL10, ARL5C, ARL6IP5, ARNT, ARSG, ARSI, ART1, ASB4, ASCL1, ASCL4, ASIC2, ASIC4, ASPNAT, ASPSCR1, ASTN1, ATCAY, ATF6B, ATG16L1, ATG5, ATG9B, ATP10A, ATP1B1, ATP1B2, ATP4B, ATP6V0D1, ATP8A2, ATP8B2, ATRAID, AUTS2, AVP, AXDND1, AXIN2, B3GALT4, B3GAT1, B3GLCT, B4GALNT1, BAALC, BAHCC1, BAIAP2, BANP, BARHL1, BARHL2, BARX1, BAX, BBLN, BCAN, BCAR1, BCAT1, BCCIP, BCL11A, BCL3, BCL6, BCL7C, BDNF, BEND4, BEND5, BHLHE22, BHLHE23, BIRC7, BLCAP, BMAL1, BMF, BNC1, BNIP3, BOLL, BRD9, BRDT, BRINP2, BRSK1, BRSK2, BSCL2, BSX, BTBD17, BTBD2, BTG4, C10orf53, C10orf71, C11orf87, C12orf56, C12orf57, C14orf39, C18orf32, C1QC, C1QL1, C1QL2, C1QL3, C1QTNF1, C1QTNF4, C1QTNF5, C1QTNF9B, C1orf94, C2CD4A, C2orf81, C3, C6orf52, CA10, CA5A, CACNA1A, CACNA1E, CACNA1G, CACNA1H, CACNA2D3, CACNG3, CACNG7, CACNG8, CAD, CADM2, CADM3, CALCB, CALCR, CALHM1, CALML5, CALN1, CAMK2B, CAMTA1, CAND2, CANT1, CAPG, CARD14, CARNS1, CARTPT, CASR, CATSPERT, CBFA2T3, CBLN1, CBLN2, CBLN4, CBR4, CBS, CBY2, CBY3, CCDC13, CCDC154, CCDC169, CCDC181, CCDC28B, CCDC40, CCDC42, CCDC74A, CCDC81, CCDC88B, CCK, CCKBR, CCNA1, CCNI2, CCP110, CCT4, CD14, CD160, CD1D, CD34, CD4, CD40, CD46, CD7, CD81, CDCA3, CDCA5, CDH13, CDH15, CDH2, CDH24, CDH4, CDH8, CDK2AP2, CDK5R2, CDKN2C, CDO1, CELF1, CELF4, CELF6, CELSR3, CEND1, CEP20, CEP55, CERS4, CFAP100, CFAP43, CFAP46, CFAP61, CFAP74, CFAP90, CGB7, CHADL, CHAT, CHD5, CHGA, CHKB, CHL1, CHMP4C, CHODL, CHPF, CHRD, CHRM2, CHRM4, CHRNA4, CHST1, CHST10, CHST11, CHST12, CHST15, CHST2, CHST8, CIDEA, CILP2, CIMIP1, CKLF, CLDN10, CLDN5, CLDN7, CLEC11A, CLEC14A, CLEC4G, CLIC6, CLIP4, CLK1, CLP1, CLSTN2, CLVS2, CLXN, CNGA3, CNIH3, CNMD, CNNM1, CNP, CNPY1, CNRIP1, CNTN1, CNTN2, CNTN5, CNTNAP2, CNTNAP5, COASY, COL11A2, COL12A1, COL19A1, COL1A1, COL20A1, COL23A1, COL24A1, COL25A1, COL26A1, COL4A1, COL4A2, COL5A1, COL6A2, COL7A1, COL9A1, COL9A2, COMMD5, COPS9, COX6A2, COX8C, CPLX1, CPLX2, CPNE5, CPT1B, CPXM2, CPZ, CR1, CR1L, CREB5, CRELD1, CRH, CRHBP, CRHR1, CRHR2, CRIP2, CRIPTO, CRISPLD1, CRLF1, CRMP1, CRNKL1, CRTAC1, CRTC1, CRYAA, CRYGD, CRYGN, CSGALNACT1, CSMD1, CSMD3, CST6, CTF1, CTIF, CTNNBIP1, CTNND2, CUX2, CXCL2, CYB561, CYP11A1, CYP1B1, CYP26A1, CYP26C1, CYP2D6, CYP2E1, CYP7B1, CYP8B1, CYS1, DAB1, DAP3, DBX1, DBX2, DCC, DCTN2, DDAH2, DDI1, DDRGK1, DDX21, DDX25, DDX4, DEFB124, DENND1B, DENND2D, DERA, DERL1, DEXI, DGKA, DGKG, DGKI, DGKQ, DHCR24, DHH, DHX58, DIP2C, DIRAS3, DKK2, DLEU7, DLG4, DLGAP2, DLK1, DLX3, DLX5, DMRT1, DMRT3, DMRTA2, DMRTB1, DMRTC2, DNA2, DNAH17, DNAI1, DNAI4, DNAJB1, DNAJB2, DOCK1, DOCK2, DOHH, DOK3, DOK5, DOK6, DPP10, DPP6, DPPA5, DPY19L2, DPYS, DPYSL4, DPYSL5, DRAXIN, DRD1, DRD5, DTX1, DUSP14, DUSP26, DUSP5, DXO, DYDC1, DYDC2, DYNC1I1, DYNLRB1, DYSF, E2F6, EBF1, EBF2, EBF3, ECE2, ECRG4, EDNRA, EDNRB, EEF1A2, EFCAB10, EFEMP1, EFHD1, EFS, EGFL7, EGFLAM, EGR3, EHD3, EHMT2, EIF2AK4, EIF2B1, EIF3F, EIF3G, EIF4A1, EIF4E2, EIPR1, ELAVL4, ELK3, ELOA2, ELOVL2, ELOVL4, EMB, EMILIN3, EML2, EN1, EN2, ENPP7, EOMES, EP400, EPHA10, EPHA5, EPHA7, EPHA8, EPHB1, EPHB6, ERBB2, ERBB4, ERC2, ESPN, ESPNL, ESR1, ESRRA, ESRRB, ESRRG, ESS2, ETNK1, EVC, EVC2, EVI5L, EVL, EVX2, EXOC1, EYA4, F10, F7, FAAP20, FABP5, FADS2, FAM110A, FAM110B, FAM131B, FAM135B, FAM162B, FAM163A, FAM170B, FAM184B, FAM193B, FAM20B, FAM20C, FAM219A, FAM43A, FAM43B, FAM53A, FAM90A1, FASTKD4, FASTKD5, FAT4, FBLN2, FBN1, FBN2, FBRSL1, FBXL15, FBXL7, FBXO21, FBXO24, FBXO39, FCHO1, FCMR, FCRLB, FERD3L, FEZF2, FFAR1, FGF12, FGF14, FGF21, FGF3, FGF4, FGF5, FGF6, FGF8, FHIT, FIGLA, FIGN, FIMP1, FKBP2, FKBP7, FKBPL, FLI1, FLNC, FLRT2, FLT1, FLT3, FLT4, FMN2, FNDC1, FNDC11, FOXC2, FOXD3, FOXE1, FOXF1, FOXG1, FOXH1, FOXI1, FOXI2, FOXI3, FOXL1, FOXR1, FOXS1, FREM2, FREM3, FRMD4A, FSCN2, FSD1, FSTL4, FTL, FURIN, FUT1, FUT3, FXYD6, FZD10, FZD2, FZD8, G6PC3, GAA, GAB1, GAB4, GABBR1, GABBR2, GABRA5, GABRB3, GABRD, GABRG3, GAD2, GAK, GALE, GALNS, GALNT14, GALNT17, GALNT18, GALNT9, GALNTL6, GALR1, GALR2, GARIN5B, GAS7, GASK1A, GATA3, GATA4, GATA5, GCDH, GCM2, GCOM1, GCSH, GDE1, GDF1, GDF6, GDNF, GFAP, GFRA1, GFRA2, GFRA4, GGN, GGTLC1, GGTLC2, GHSR, GIPC2, GIPR, GJD2, GJD3, GLB1L3, GLI2, GLI3, GLIS2, GLRA1, GLRA3, GLRB, GMCL2, GML, GNA12, GNAL, GNAO1, GNAS, GNAZ, GNG13, GNG3, GOLGA8B, GON4L, GPATCH2L, GPC1, GPC6, GPM6A, GPR12, GPR149, GPR158, GPR162, GPR25, GPR26, GPR4, GPR45, GPR75, GPR83, GPR88, GPRC5B, GPSM3, GPT2, GPX7, GRAMD2B, GRAMD4, GREB1, GREB1L, GRHL3, GRIA2, GRIA4, GRID1, GRID2, GRID2IP, GRIK1, GRIK2, GRIK3, GRIK5, GRIN2A, GRIN2C, GRIN2D, GRIN3A, GRIN3B, GRK3, GRM1, GRM2, GRM4, GRM5, GRM6, GRM7, GRP, GRWD1, GSC2, GSE1, GSG1L, GSTM1, GSTM2, GSTM4, GSTO2, GSX1, GTF2H3, GUCY1A1, GUCY1B1, GUCY2D, GYPC, GZMM, H3-4, H3C6, HAND2, HAPLN3, HAPLN4, HAS1, HBM, HBZ, HCK, HCN1, HCN4, HCRT, HCRTR2, HDAC11, HDAC3, HDGFL3, HEBP1, HECW1, HELT, HEPACAM, HEPN1, HERC6, HEY2, HFE, HGFAC, HHIPL1, HIC1, HK3, HLA-A, HLA-B, HLA-C, HLA-DOA, HLA-DPB1, HLA-DQB1, HLA-DQB2, HLA-E, HLX, HMGCLL1, HMX2, HOMER1, HOXA2, HOXA7, HOXB6, HOXB7, HOXB8, HOXC10, HOXC11, HOXC12, HOXC13, HOXC4, HOXC5, HOXC9, HPCA, HPSE2, HRH2, HRH3, HS3ST2, HS3ST3A1, HS3ST4, HSBP1, HSD17B4, HSD17B8, HSPA12B, HSPA2, HTR1A, HTR1B, HTR1E, HTR5A, HTR7, HYDIN, IFNL3, IFT140, IFT52, IGF2, IGF2R, IGFBP1, IGFBP2, IGFBP3, IGFN1, IGLON5, IGSF9B, IHO1, IKZF1, IL12B, IMMT, INA, ING5, INS, INS-IGF2, INSC, INSL3, INSRR, INSYN2A, IPO7, IQCC, IQCE, IQSEC1, IQUB, IRAK3, IRF4, IRF5, IRGC, IRS2, IRX1, IRX2, IRX4, IRX5, IRX6, ISG20L2, ISLR2, ITGA2B, ITGA4, ITGA8, ITGBL1, JAKMIP3, JAM2, JAM3, JPH3, JSRP1, JTB, KATNAL2, KAZALD1, KCNA1, KCNA2, KCNA3, KCNA4, KCNA5, KCNA6, KCNAB1, KCNAB2, KCNB1, KCNB2, KCNC1, KCNC2, KCNF1, KCNG1, KCNH1, KCNH5, KCNIP1, KCNIP4, KCNK12, KCNK2, KCNK3, KCNK7, KCNK9, KCNN3, KCNQ2, KCNQ5, KCNS2, KCNT1, KCNT2, KCP, KCTD11, KCTD17, KCTD8, KDM2B, KDR, KHDC1, KIAA1217, KIAA1671, KIF16B, KIF1A, KIF3A, KIF5A, KIF7, KIRREL2, KIZ, KLHL1, KLHL30, KLHL36, KLK10, KNDC1, KPNA1, KPRP, KRABD5, KRT18, KRT27, KRT28, KRT7, L1TD1, L3MBTL1, LAMA1, LAMP5, LAMTOR5, LARP4, LAYN, LBX1, LCN10, LCN8, LDHA, LDLR, LDLRAD2, LFNG, LHX2, LHX3, LHX5, LHX8, LHX9, LIF, LIFR, LIMD2, LIME1, LIN28A, LMF1, LMO1, LMTK1, LMTK3, LMX1B, LOC728392, LONRF2, LRAT, LRBA, LRCH1, LRFN1, LRFN4, LRFN5, LRP5, LRR1, LRRC2, LRRC3B, LRRC4, LRRC61, LRRC7, LRRC71, LRRCC1, LRRN2, LSM12, LSP1, LTB, LTBP2, LTBP3, LTN1, LUC7L3, LUZP2, LVRN, LY6G5C, LY6G6C, LY6H, LYN, LYPD4, MAB21L2, MACROH2A1, MAD1L1, MAD2L2, MAEL, MAFB, MAG, MAGI2, MAL, MAMSTR, MAP1B, MAP9, MAPK15, MAPT, MAST1, MCAM, MCC, MCEMP1, MCF2L, MCF2L2, MCHR2, MCPH1, MCRIP1, MDFI, MDGA2, MED9, MEFV, MEGF10, MEGF11, MEGF6, MEI1, MEIS2, MEIS3, MEN1, MEST, METTL25B, MFAP1, MFAP2, MFRP, MGARP, MGAT3, MGAT5B, MIA, MIB2, MICU3, MIER1, MINAR1, MINDY4, MIPEP, MKX, MLLT6, MLNR, MMD2, MMEL1, MMP16, MMP17, MMP21, MMP9, MORF4L1, MORN1, MOS, MOSPD3, MPPED1, MPPED2, MRC2, MRGPRG, MRPL4, MRPS30, MSANTD1, MSC, MST1R, MSX1, MTARC1, MTFMT, MTMR7, MTUS2, MUC6, MUCL3, MYBPC3, MYF6, MYH10, MYH7, MYL7, MYO19, MYO9A, MYOD1, MYOZ3, MYT1, MZF1, NACC1, NALCN, NALF1, NANOS2, NARF, NCAM1, NCAM2, NCAN, NCOR2, NDRG4, NDUFAF1, NECAB1, NECAP2, NEDD1, NEFH, NEFM, NEK2, NEK3, NEK7, NELL1, NELL2, NETO1, NEU4, NEUROD2, NEUROG3, NFATC1, NGB, NGF, NHLH1, NHLRC1, NHP2, NIBAN1, NIFK, NIPSNAP1, NKAIN4, NKAPL, NKX2-1, NKX2-2, NKX2-3, NKX2-4, NKX2-5, NKX2-6, NKX2-8, NKX3-2, NKX6-1, NLRC3, NLRP4, NMB, NMBR, NME1-NME2, NME2, NMNAT2, NMRK2, NNAT, NODAL, NOL4, NOS1, NOTCH4, NOX4, NOXO1, NPAS4, NPBWR1, NPR1, NPR3, NPTX1, NPY, NPY2R, NR1D1, NR2C2AP, NR2E1, NR2E3, NR3C1, NR5A2, NRBF2, NRG1, NRG2, NRG3, NRTN, NRXN1, NSFL1C, NSG1, NT5C1A, NTM, NTNG2, NTRK1, NTRK3, NUDT14, NUP58, NXN, NXNL1, NXPH1, NXPH2, NYAP2, OBSCN, OBSL1, OCA2, OCEL1, ODAD1, ODAD2, ODAD4, OLFM2, OLFML2B, OLIG1, OLIG2, OLIG3, ONECUT1, ONECUT2, ONECUT3, OPCML, OPLAH, OPRD1, OPRK1, OPRM1, OR2C3, OR4D1, OSMR, OSR2, OTOP2, OTP, OTX1, OTX2, P2RX5, P4HB, PABPC4, PABPN1L, PAFAH1B1, PAK1IP1, PALM, PAMR1, PAPOLB, PAQR8, PAQR9, PARD6B, PARD6G, PARP4, PAX1, PAX2, PAX3, PAX5, PAX6, PAX7, PAX9, PAXBP1, PC, PCDH10, PCDH17, PCDH7, PCDH8, PCDH9, PCDHA1, PCDHA10, PCDHA11, PCDHA12, PCDHA13, PCDHA2, PCDHA3, PCDHA4, PCDHA5, PCDHA6, PCDHA7, PCDHA8, PCDHA9, PCDHB15, PCDHB4, PCDHGA1, PCDHGA10, PCDHGA11, PCDHGA12, PCDHGA2, PCDHGA3, PCDHGA4, PCDHGA5, PCDHGA6, PCDHGA7, PCDHGA8, PCDHGA9, PCDHGB1, PCDHGB2, PCDHGB3, PCDHGB4, PCDHGB5, PCDHGB6, PCDHGB7, PCDHGC3, PCDHGC4, PCDHGC5, PCGF3, PCNX3, PCOLCE, PCSK2, PDCD1, PDE11A, PDE1C, PDE4A, PDE4D, PDE6B, PDE6G, PDE8B, PDGFD, PDGFRA, PDK1, PDK2, PDLIM2, PDLIM4, PDPN, PDRG1, PDX1, PDZRN4, PECR, PEG10, PEG3, PENK, PER2, PERM1, PEX5L, PFDN6, PFKFB2, PGAM2, PGAP3, PGAP6, PHACTR1, PHACTR3, PHAX, PHF14, PHF21B, PHLDB1, PHOX2A, PHOX2B, PHPT1, PICK1, PIEZO2, PIGW, PIK3CD, PIK3R5, PIP5K1A, PITPNM1, PITX1, PITX3, PIWIL3, PKP1, PKP3, PLAAT5, PLAC9, PLCB1, PLCH2, PLD5, PLEC, PLEKHA3, PLEKHA4, PLEKHG3, PLEKHG5, PLEKHH3, PLEKHN1, PLPP2, PLPP4, PLPPR3, PLPPR5, PLXNB2, PNKD, PNMA1, PNMA8A, PNMA8B, PNMT, PNPLA5, PODN, POLD3, POLR2L, POMC, POU3F1, POU3F2, POU3F3, POU4F2, POU4F3, PPFIA2, PPFIBP2, PPM1A, PPP1CC, PPP1R16B, PPP1R27, PPP2CB, PPP2R2B, PPP2R2C, PRDM12, PRDM13, PRDM14, PRDM16, PRDM8, PRELID3B, PREX2, PRF1, PRIMA1, PRKAR1B, PRKCA, PRKCB, PRKCZ, PRLHR, PRMT8, PROCA1, PROKR1, PROKR2, PRPF3, PRR16, PRR21, PRR35, PRRT1, PRSS27, PRSS50, PRTG, PRTN3, PSD, PSMB8, PTBP1, PTCHD3, PTF1A, PTGER3, PTGFR, PTGIS, PTGR3, PTH2R, PTK2B, PTK6, PTPN5, PTPN6, PTPRF, PTPRM, PTPRN, PTPRN2, PTPRS, PTPRT, PTX3, PTX4, PUS3, PXDN, PYCARD, PYDC1, PYGO1, PYM1, PYROXD1, QRFPR, QTGAL, RAB23, RAB34, RAB37, RAB40B, RAB40C, RAD18, RADIL, RAI1, RALYL, RAMP3, RASA3, RASAL1, RASGEF1A, RASGEF1C, RASGRF1, RASGRP2, RASL10A, RASSF2, RAX, RAX2, RB1, RBFOX1, RBFOX3, RBM17, RBM46, RBM5, RBP3, RBP7, RBPMS2, REC114, RECQL5, REEP6, RELA, RELL2, RERG, RESP18, RETN, RFC4, RFLNA, RFLNB, RFTN1, RFX4, RGL2, RGMA, RGS20, RGS7BP, RIMS2, RIMS3, RIMS4, RIPPLY2, RIPPLY3, RLF, RNF175, RNF220, RNF32, RNH1, ROBO1, RORA, RP1L1, RPAP1, RPH3AL, RPL17, RPL3, RPL39L, RPS15, RPS18, RPS2, RPS6KL1, RPTOR, RRP12, RSPH14, RSPO2, RSPO3, RSPO4, RTKN, RTP1, RTP2, RWDD2B, RXFP3, RXRB, RYR1, RYR2, RYR3, S1PR4, SACK1C, SACM1L, SALL1, SALL3, SAMD11, SATB2, SAXO2, SCAND3, SCARF2, SCN4A, SCRT2, SCTR, SCUBE3, SDC2, SDHAF4, SDK1, SEC13, SEC23B, SELENOV, SEMA5B, SEMA6B, SENP8, SERTAD4, SERTM1, SFMBT2, SFRP1, SFRP2, SGCE, SGCZ, SGPP2, SH2B2, SH3BP5, SHANK1, SHANK3, SHISA2, SHISA3, SHISAL2B, SIGIRR, SIM1, SIM2, SINHCAF, SIRAL2, SIRT6, SIX3, SIX6, SKOR1, SLC12A5, SLC12A7, SLC12A9, SLC13A3, SLC13A5, SLC16A6, SLC18A3, SLC1A7, SLC22A16, SLC22A17, SLC24A4, SLC25A20, SLC25A33, SLC27A6, SLC29A4, SLC2A5, SLC30A10, SLC32A1, SLC35D3, SLC35F1, SLC35F3, SLC37A4, SLC38A3, SLC41A3, SLC43A2, SLC45A1, SLC49A3, SLC5A7, SLC67A1, SLC68A1, SLC6A1, SLC6A11, SLC6A15, SLC6A17, SLC6A18, SLC6A19, SLC6A2, SLC6A3, SLC6A5, SLC7A14, SLC8A1, SLC8A3, SLC9A3, SLFN12L, SLFN13, SLIT1, SLIT2, SLIT3, SLITRK1, SLITRK5, SLURP1, SMAD2, SMIM11, SMIM43, SMPDL3A, SMYD3, SMYD5, SNAP25, SNAP91, SND1, SNRPC, SNTG1, SNTG2, SNX32, SOCS3, SORCS1, SORCS2, SORCS3, SORL1, SOST, SOX11, SOX14, SOX17, SOX18, SOX21, SOX5, SPAG6, SPART, SPATA13, SPATA21, SPEG, SPEM1, SPHK1, SPHKAP, SPI1, SPO11, SPOCK1, SPON2, SPSB4, SPTBN4, SRD5A2, SREBF1, SRPK2, SRRM4, SRRT, SSBP3, SST, SSTR2, SSTR4, ST6GALNAC5, ST8SIA3, ST8SIA4, ST8SIA5, STAC, STAC2, STAU2, STK24, STK32B, STK32C, STMN2, STOX2, SUSD5, SVEP1, SYCP2L, SYN3, SYNDIG1, SYNDIG1L, SYNE1, SYNGR1, SYT11, SYT15, SYT16, SYT2, SYT3, SYT6, SYT7, SYT9, TACR3, TAFA1, TAFA2, TAFA4, TAFA5, TAPBP, TARS3, TAS1R3, TASOR, TBC1D5, TBCA, TBL3, TBR1, TBX1, TBX15, TBX18, TBX20, TBX21, TBX5, TBXT, TCAP, TCEA2, TCERG1L, TCF15, TCF21, TCF7, TCP11, TEKT2, TEKTL1, TENM4, TENT4A, TEX264, TEX29, TF, TFAP2A, TFAP2B, TFAP2D, TFPI2, TH, THBD, THBS2, THBS4, THRA, THY1, TIGD1, TIMP2, TK1, TK2, TKTL2, TLL1, TLX1, TLX2, TM6SF1, TMBIM1, TMC6, TMC8, TMEFF2, TMEM108, TMEM121B, TMEM125, TMEM130, TMEM132D, TMEM132E, TMEM151B, TMEM169, TMEM175, TMEM179, TMEM196, TMEM204, TMEM215, TMEM216, TMEM233, TMEM240, TMEM242, TMEM63C, TMEM95, TMIGD2, TMOD3, TMTC1, TNFAIP8, TNFRSF18, TNFRSF19, TNFRSF25, TNFRSF4, TNFRSF8, TNFSF11, TNNT3, TNXB, TOR1AIP2, TOX2, TP53I13, TP73, TPCN2, TPM4, TPO, TPSD1, TPSG1, TRABD, TRAPPC12, TRAPPC5, TRH, TRHDE, TRIL, TRIM17, TRIM26, TRIM27, TRIM42, TRIM61, TRIM67, TRIM71, TRIM72, TRIM9, TRIP6, TRPA1, TRPC4, TRPC6, TRPM5, TRPM6, TRPV3, TSC2, TSHZ3, TSNARE1, TSPAN16, TSPAN4, TSPYL5, TSSC4, TSSK2, TSTD1, TTBK1, TTC9B, TTLL8, TTYH1, TTYH3, TUB, TUBA4A, TUBA4B, TUBGCP2, TUFT1, TUSC3, TVP23A, TVP23B, TWIST1, TWIST2, UBE2H, UBE2QL1, UBOX5, UCHL1, UFSP1, ULBP1, UNC13A, UNC5A, UNC5C, UNC5D, UNC79, UNC80, UNCX, UNK, UPF2, UQCC4, UROS, USF1, USH1G, USP42, USP44, USP5, VAMP1, VAPA, VAT1L, VAV3, VAX1, VAX2, VCAN, VEGFC, VEPH1, VGF, VHL, VIPR2, VSTM2A, VSTM2B, VSTM4, VSX1, VSX2, VWA5B2, VWC2, WARS2, WASF3, WBP2NL, WDR17, WDR46, WDR59, WDR73, WDR76, WDR86, WHR1, WHRN, WIF1, WNT2, WNT3, WNT3A, WNT7A, WRAP73, WSB1, WSCD2, WT1, WTIP, YOD1, YY1AP1, ZAP70, ZBTB11, ZBTB22, ZBTB32, ZBTB46, ZC3H14, ZC3H3, ZC3H4, ZCCHC14, ZDBF2, ZDHHC14, ZDHHC22, ZFAND2B, ZFHX4, ZFP41, ZFP64, ZFP82, ZFPL1, ZFR2, ZFYVE28, ZGPAT, ZIC1, ZIC4, ZIK1, ZIM2, ZKSCAN1, ZMAT4, ZNF132, ZNF134, ZNF135, ZNF177, ZNF229, ZNF256, ZNF300, ZNF304, ZNF331, ZNF365, ZNF385B, ZNF415, ZNF418, ZNF454, ZNF469, ZNF471, ZNF480, ZNF492, ZNF502, ZNF503, ZNF511, ZNF512B, ZNF521, ZNF530, ZNF536, ZNF549, ZNF560, ZNF568, ZNF574, ZNF599, ZNF600, ZNF641, ZNF648, ZNF667, ZNF671, ZNF677, ZNF710, ZNF75A, ZNF783, ZNF790, ZNF793, ZNF804A, ZNF805, ZNF813, ZNF829, ZNF880, ZSCAN1, ZSCAN18, ZSWIM2, ZYG11A
Column: oncotarget-08-12820-s003.xlsx-DM_genes_network_analysis-N1xADE
Caption: were reconstructed importing the gene lists into Ingenuity Pathway Analysis (IPA, Qiagen v.1-04 [58], (**Supplementary File 2**)

Paper: PMC5355058 (part 1 of 3)
